Paper: PMC4440769
Gene lists read by software from the paper's tables and supplementary files (Rummagene). Names were converted to human gene symbols, whatever the organism studied; row order is not kept.

Column: ppat.1004890.s013.xlsx-Saint_score-Unnamed_1
Caption: **S1 Table**  AP/MS datasets and SAINT analysis.Shown on worksheet 1 are the Protein ID, Gene ID, and SAINT scores for uninduced 293 TRAF1 and 293 TRAF1 induced for LMP1 1–231 expression. Also shown are the total spectral counts for TRAF1 and GFP AP/MS analyses. Worksheet two displays the SAINT scores, and the total spectral counts for our AP/MS data and Control datasets used in the analysis.(XLSX)  Click here for additional data file
Genes (489): ABCD3, ACAT1, ACTA2, ACTB, ACTBL2, AFG2B, AHSA1, AIFM1, AKAP8L, ALB, ALDH18A1, ALDH3A2, AMOT, ANKFY1, ANXA2, ANXA5, APC, APOA1, ARF1, ARHGAP21, ARHGEF2, ARMC8, ATAD3A, ATAD3B, ATP1A1, ATP1A2, ATP5F1A, ATP5F1B, ATP6V0A2, ATP6V0D1, BAG2, BCLAF1, BIRC2, BIRC3, BLMH, BNC2, C1QBP, CA2, CAD, CAPRIN1, CBX1, CCAR2, CCDC88A, CCDC88C, CCT2, CCT3, CCT5, CCT6A, CCT7, CCT8, CDC37, CDC5L, CFAP100, CFL1, CKAP5, CKB, CLASP2, CLNS1A, CLPX, CLTC, CLU, COL14A1, COL1A1, CORO1C, CPSF2, CPSF6, CSTA, CTNNA1, CUL1, DBT, DCAF7, DDB1, DDX17, DDX21, DDX39B, DDX3X, DDX5, DHX15, DHX30, DHX36, DHX9, DIABLO, DIS3, DLAT, DNAJA1, DNAJA2, DNAJA3, DNAJB1, DNAJC10, DNAJC7, DSG2, DYRK1A, E2F7, ECH1, ECI2, ECM1, EEF1A1, EEF1A2, EEF1B2, EEF1D, EEF1G, EEF2, EFTUD2, EIF2AK3, EIF3A, EIF3B, EIF3E, EIF3F, EIF3G, EIF3K, EIF3L, EIF3M, EIF4A1, EIF4B, EIF5A2, ELAVL1, EMD, ENO1, EPB41L3, EPPK1, EWSR1, EXOC2, FARSA, FASN, FBXO22, FBXO28, FECH, FIP1L1, FLG2, FLNA, FLNB, FLNC, FOXRED1, FRYL, FUS, FXR2, G3BP1, G3BP2, GAPDH, GCN1, GDI1, GNAI3, GNL3, GOLGA3, GPI, GPRC5A, GRWD1, H1-2, H2AZ2, H2BC21, HDAC2, HNRNPA0, HNRNPA1, HNRNPA2B1, HNRNPA3, HNRNPAB, HNRNPC, HNRNPCL1, HNRNPD, HNRNPDL, HNRNPF, HNRNPH1, HNRNPH3, HNRNPK, HNRNPL, HNRNPM, HNRNPR, HNRNPU, HNRNPUL1, HOMER1, HSP90AA1, HSP90AB1, HSPA1L, HSPA4, HSPA4L, HSPA5, HSPA8, HSPA9, HSPD1, HSPH1, HTRA2, IARS1, IGF2BP1, IGF2BP2, IGF2BP3, ILF2, ILF3, ILK, IPO8, IRS4, IVNS1ABP, KCTD17, KCTD2, KCTD5, KIF11, KPNB1, KRT78, KYAT3, LARP1, LARP4, LGALS3BP, LIMA1, LRCH2, LTBP1, MACF1, MAP1B, MAP3K7, MAP7D1, MAPK6, MAST3, MASTL, MATR3, MCM3, MOV10, MRM3, MRPL37, MTA1, MTMR14, MYBBP1A, MYCBP, MYH9, MYO5B, MYO6, NAP1L1, NASP, NCBP1, NFKB1, NONO, NPM1, NT5C2, NUCLEOLIN, NUDT21, OAT, OGT, OSBPL6, OTUD4, P4HB, PABPC1, PABPC4, PARP1, PATZ1, PBX1, PBX2, PCBP2, PDHB, PFKFB3, PFN1, PGAM5, PHB1, PHB2, PHGDH, PKLR, PKM, PPA1, PPIL4, PPM1A, PPM1B, PPP1CC, PPP2R1A, PRDX1, PRDX2, PRDX3, PRDX4, PRDX6, PRKACA, PRKAR1A, PRKDC, PRMT1, PRMT5, PRPF19, PRPF31, PRPF8, PRPH, PRPS1, PRPS1L1, PRPS2, PRPSAP1, PRPSAP2, PRRC2A, PSMA1, PSMA2, PSMA4, PSMA6, PSMA7, PSMB1, PSMB3, PSMC1, PSMC3, PSMC4, PSMC5, PSMC6, PSMD1, PSMD11, PSMD12, PSMD2, PSMD3, PSMD4, PSME3, PSPC1, PTBP1, PTS, PURA, QPCT, RARS1, RBBP4, RBCK1, RBM10, RBM17, RCL1, RCN1, RCN2, RCOR1, RIF1, RIOK1, RNF31, ROCK1, RPL10A, RPL11, RPL12, RPL13, RPL13A, RPL14, RPL15, RPL18, RPL19, RPL22, RPL23, RPL23A, RPL24, RPL26L1, RPL27, RPL27A, RPL3, RPL31, RPL34, RPL35, RPL38, RPL4, RPL5, RPL6, RPL7, RPL7A, RPL8, RPL9, RPLP0, RPLP1, RPLP2, RPN2, RPS10, RPS11, RPS13, RPS14, RPS15A, RPS16, RPS17, RPS18, RPS19, RPS2, RPS20, RPS23, RPS24, RPS25, RPS27, RPS3, RPS3A, RPS4X, RPS5, RPS6, RPS7, RPS8, RPS9, RRP12, RUVBL1, RUVBL2, SCAMP3, SCO2, SEC14L2, SERBP1, SERPINB12, SF3A1, SF3A2, SF3A3, SF3B1, SF3B2, SF3B3, SF3B4, SFPQ, SKP1, SLAIN2, SLC10A1, SLC25A11, SLC25A12, SLC25A3, SLC25A4, SLC25A5, SLC25A6, SND1, SNRPB, SNRPD1, SNRPD2, SNRPD3, SNRPE, SNX29, SP1, SPIN1, SPIN3, SPINDOC, SPTAN1, SPTBN1, SQSTM1, SRSF10, SRSF3, SRSF4, SRSF6, SRSF7, SRSF9, SSBP1, SSR1, SSR3, SSR4, SSRP1, STAU1, STK38, STK38L, STOML2, STRBP, SUN2, SUPT16H, SYNCRIP, TAB1, TAB3, TACC3, TAF15, TAF4, TANK, TARBP1, TARS1, TBK1, TCP1, TGM1, THRAP3, TIMM23, TIMM50, TMPO, TNFAIP3, TNIP1, TNPO3, TNRC6B, TOM1L2, TRA2A, TRA2B, TRAF1, TRAF2, TRAF3, TRAF6, TRIM21, TRIM28, TUBA1A, TUBA1C, TUBA4A, TUBB, TUBB1, TUBB2A, TXN, U2SURP, UBA1, UNC45A, UPF1, USP9X, VCP, VIM, VIRMA, WARS1, WDR77, WRNIP1, XIAP, XRCC5, XRCC6, XRN2, YBX1, YBX3, YME1L1, YTHDC2, YWHAE, YWHAQ, ZBTB2, ZC3H14, ZFR, ZYX

Column: ppat.1004890.s013.xlsx-Saint_analysis-Unnamed_1
Genes (476): ABCD3, ACAT1, ACTA2, ACTB, ACTBL2, AFG2B, AHSA1, AIFM1, AKAP8L, ALB, ALDH18A1, ALDH3A2, AMOT, ANKFY1, ANXA2, ANXA5, APC, APOA1, ARF1, ARHGAP21, ARHGEF2, ARMC8, ATAD3A, ATAD3B, ATP1A1, ATP1A2, ATP5F1A, ATP5F1B, ATP6V0A2, ATP6V0D1, BAG2, BCLAF1, BIRC2, BIRC3, BLMH, BNC2, C1QBP, CA2, CAD, CAPRIN1, CBX1, CCAR2, CCDC88A, CCDC88C, CCT2, CCT3, CCT5, CCT6A, CCT7, CCT8, CDC37, CDC5L, CFAP100, CFL1, CKAP5, CKB, CLASP2, CLNS1A, CLPX, CLTC, CLU, COL14A1, COL1A1, CORO1C, CPSF2, CPSF6, CSTA, CTNNA1, CUL1, DBT, DCAF7, DDB1, DDX17, DDX21, DDX3X, DDX5, DHX15, DHX30, DHX36, DHX9, DIABLO, DIS3, DLAT, DNAJA1, DNAJA2, DNAJA3, DNAJB1, DNAJC10, DNAJC7, DSG2, DYRK1A, E2F7, ECH1, ECM1, EEF1A1, EEF1A2, EEF1B2, EEF1D, EEF1G, EEF2, EFTUD2, EIF2AK3, EIF3A, EIF3B, EIF3E, EIF3F, EIF3G, EIF3K, EIF3L, EIF3M, EIF4A1, EIF4B, EIF5A2, ELAVL1, EMD, ENO1, EPB41L3, EWSR1, EXOC2, FARSA, FASN, FBXO22, FBXO28, FECH, FIP1L1, FLG2, FLNA, FLNB, FLNC, FOXRED1, FRYL, FUS, FXR2, G3BP1, G3BP2, GAPDH, GCN1, GDI1, GNAI3, GNL3, GOLGA3, GPI, GPRC5A, GRWD1, H1-2, H2AZ2, H2BC21, HDAC2, HNRNPA0, HNRNPA1, HNRNPA2B1, HNRNPA3, HNRNPAB, HNRNPC, HNRNPCL1, HNRNPD, HNRNPDL, HNRNPF, HNRNPH1, HNRNPH3, HNRNPK, HNRNPL, HNRNPM, HNRNPR, HNRNPU, HNRNPUL1, HOMER1, HSP90AA1, HSP90AB1, HSPA1L, HSPA4, HSPA4L, HSPA5, HSPA8, HSPA9, HSPD1, HSPH1, HTRA2, IARS1, IGF2BP1, IGF2BP2, IGF2BP3, ILF2, ILF3, ILK, IPO8, IRS4, IVNS1ABP, KCTD17, KCTD2, KCTD5, KIF11, KPNB1, KRT78, KYAT3, LARP1, LARP4, LGALS3BP, LIMA1, LRCH2, LTBP1, MACF1, MAP1B, MAP3K7, MAP7D1, MAPK6, MAST3, MATR3, MCM3, MOV10, MRM3, MRPL37, MTA1, MTMR14, MYBBP1A, MYCBP, MYH9, MYO5B, MYO6, NAP1L1, NASP, NCBP1, NFKB1, NONO, NPM1, NT5C2, NUCLEOLIN, NUDT21, OAT, OGT, OSBPL6, OTUD4, P4HB, PABPC1, PABPC4, PARP1, PATZ1, PBX1, PBX2, PCBP2, PDHB, PFKFB3, PFN1, PGAM5, PHB1, PHB2, PHGDH, PKLR, PKM, PPA1, PPIL4, PPM1A, PPM1B, PPP1CC, PPP2R1A, PRDX1, PRDX2, PRDX3, PRDX4, PRDX6, PRKACA, PRKAR1A, PRKDC, PRMT1, PRMT5, PRPF19, PRPF31, PRPF8, PRPH, PRPS1, PRPS2, PRPSAP1, PRPSAP2, PSMA1, PSMA2, PSMA4, PSMA6, PSMA7, PSMB1, PSMB3, PSMC1, PSMC3, PSMC4, PSMC5, PSMC6, PSMD1, PSMD11, PSMD12, PSMD2, PSMD3, PSMD4, PSME3, PSPC1, PTBP1, PTS, PURA, QPCT, RARS1, RBBP4, RBM10, RBM17, RCL1, RCN1, RCN2, RCOR1, RIF1, RIOK1, RNF31, ROCK1, RPL10A, RPL11, RPL12, RPL13, RPL13A, RPL14, RPL15, RPL18, RPL19, RPL22, RPL23, RPL23A, RPL24, RPL26L1, RPL27, RPL27A, RPL3, RPL31, RPL34, RPL35, RPL38, RPL4, RPL5, RPL6, RPL7, RPL7A, RPL8, RPL9, RPLP0, RPLP1, RPLP2, RPN2, RPS10, RPS11, RPS13, RPS14, RPS15A, RPS16, RPS17, RPS18, RPS19, RPS2, RPS20, RPS23, RPS24, RPS25, RPS27, RPS3, RPS3A, RPS4X, RPS5, RPS6, RPS7, RPS8, RPS9, RRP12, RUVBL1, RUVBL2, SCAMP3, SCO2, SEC14L2, SERBP1, SERPINB12, SF3A1, SF3A2, SF3A3, SF3B1, SF3B2, SF3B3, SF3B4, SFPQ, SKP1, SLAIN2, SLC10A1, SLC25A11, SLC25A12, SLC25A3, SLC25A4, SLC25A5, SLC25A6, SND1, SNRPB, SNRPD1, SNRPD2, SNRPD3, SNRPE, SNX29, SP1, SPIN1, SPIN3, SPINDOC, SPTAN1, SPTBN1, SQSTM1, SRSF10, SSBP1, SSR1, SSR3, SSR4, SSRP1, STAU1, STK38, STK38L, STOML2, STRBP, SUN2, SUPT16H, SYNCRIP, TAB1, TAB3, TACC3, TAF15, TAF4, TANK, TARBP1, TARS1, TBK1, TCP1, TGM1, THRAP3, TIMM23, TIMM50, TMPO, TNFAIP3, TNIP1, TNPO3, TNRC6B, TOM1L2, TRA2A, TRA2B, TRAF1, TRAF2, TRAF3, TRAF6, TRIM21, TRIM28, TUBA1A, TUBA1C, TUBA4A, TUBB, TUBB1, TUBB2A, TXN, U2SURP, UBA1, UNC45A, UPF1, USP9X, VCP, VIM, VIRMA, WARS1, WDR77, WRNIP1, XIAP, XRCC5, XRCC6, XRN2, YBX1, YME1L1, YTHDC2, YWHAE, YWHAQ, ZBTB2, ZC3H14, ZFR, ZYX
